Gene lists read by software from the paper's tables and supplementary files (Rummagene). Names were converted to human gene symbols, whatever the organism studied; row order is not kept.

Genes (5): C2, C3, C4A, C5, C6
Column: npad039.nxml--Unnamed_0
Caption: Tables 1 and **2**  Caregiver CharacteristicsC1C2C3C4C5C6

Paper: PMC10666801
